Paper: PMC1874609
Source: Rummagene, which extracts columns of genes from supplementary tables. Genes are given as human symbols even where the study used another organism, and not in the table's order.

Column: nar_gkm061_nar-02579-t-2006-File008.xls-Plan1-HGNC_Symbol
Caption: [Supplementary Material]
Genes (191): RPL4, RPL26L1, RPS27, SDHB, COX5B, COX4I2, ATP5PD, TPI1, ALDOA, NDUFB8, ATP5ME, COX7A2, RPS20, RPL38, RPS17, CYC1, RPS12, NDUFS2, NDUFC2, RPS14, RPS16, FAU, NDUFAB1, RPL7A, RPL9, NDUFA3, NDUFS8, ATP5PF, RPL17, RPS13, NDUFA7, RPL22, NDUFA9, NDUFA10, ATP5MF, UQCRFS1, ATP5MC1, NDUFV3, RPS11, RPS2, NDUFA6, RPL34, RPL15, NDUFB3, NDUFB10, RPL23A, COX8A, ATP5F1C, UQCRB, RPS7, RPL3, RPL13, RPL10A, NDUFB2, ATP5MG, ATP5MC2, RPL27, NDUFV1, NDUFB11, PFKL, COX6C, RPLP1, ENO3, NDUFV2, PFKP, COXFA4L2, RPS27L, RPL19, RPL10, ATP5F1E, NDUFA13, RPL26, UQCRC1, COX15, RPS15, RPS23, UBA52, RPS8, RPL29, UQCRQ, RPS15A, ATP5F1B, COX7B2, COX5A, NDUFB6, COX10, RPL18, NDUFS1, RPS21, ALDOC, GAPDH, GPI, RPL31, RPL23, UQCR10, RPS10, RPL28, RPL10L, NDUFA1, COX4I1, RPL41, NDUFS6, RPL14, NDUFS4, ATP5PO, RPL6, NDUFC1, COX6A2, RPS19, COX7A2L, NDUFB4, COX6B1, RPL27A, RPL37A, RPL7, RPLP0, NDUFA11, RPL35, RPS3, RPL36A, RPS28, ATP5F1A, RPS4X, NDUFA5, PFKM, UQCRH, RPL36, COX17, NDUFA12, RPS6, RPS18, HK1, NDUFB5, NDUFB1, RPL35A, COX6B2, UQCR11, ENO2, RPS4Y1, RPS29, SDHA, RPL21, PGK2, RPS5, NDUFS5, COX7B, RPS25, RSL24D1, RPL30, RPSA, ALDOB, PGAM1, ENO1, NDUFB7, NDUFB9, NDUFS3, COXFA4, PPA1, PGK1, ATP5F1D, COX7C, COX11, PPA2, COX6A1, PKM, RPS3A, RPL5, PGAM2, UQCRC2, COX7A1, NDUFA2, RPS27A, RPL37, SDHC, RPL8, RPL32, NDUFA8, RPS9, PKLR, SDHD, RPS24, RPL39, ATP5MC3, NDUFS7, RPL13A, RPL24, RPL11, RPL18A, RPL12, ATP5PB, RPS26

Column: nar_gkm061_nar-02579-t-2006-File007.xls-Plan1-Pathwaya
Caption: [Supplementary Material]
Genes (5): NR1H2, MRC1, AOPEP, CS, IK

Column: nar_gkm061_nar-02579-t-2006-File007.xls-Plan1-HGNC_Symbol
Caption: [Supplementary Material]
Genes (233): RAD1, ENDOG, ATR, CCNH, NFKB1, CAPN9, FEN1, XRCC4, RAD17, XRCC3, PCNA, POLD1, GTF2H5, XIAP, MAP3K14, ARID4B, IL1R1, ORC1, RFC5, ZWINT, MUTYH, MMS19, CHEK1, IL3, EXO1, RAD51D, ZC3H13, NHEJ1, PPP3CA, NEFH, PRKACG, IRAK1, MSH2, RAD54B, PRKAR1A, RIPK1, FAS, CASP6, AKT2, ZW10, IL1A, APEX2, HMGB1, TNFRSF10D, PIK3R5, RAD51B, CASP8, PARP2, CYLC2, GTF2H2, RPA1, SMU1, GCC2, NUAK1, PIK3R1, POLE, RPA3, GTF2H4, SIRT7, MNAT1, TDG, BRCA1, APAF1, CAPNS1, NEIL1, PRKDC, APC2, MYD88, MPG, NTRK1, CASP9, NFKBIA, PPP3R1, BRSK1, PRKAR2A, KNTC1, POLD4, PIK3R4, XAB2, TPR, TRADD, IRAK4, RPA2, PRKACB, RAD23A, PIK3C2G, MELK, FADD, PIK3R3, MLH1, BRAP, CDC6, IL3RA, PAK5, HUNK, MLH3, CASP7, BAD, CSF2RB, PMS1, TOPBP1, SMUG1, CAPN11, SIRT3, DCLK2, CASP3, ERCC6, SIRT1, DCLK1, NTHL1, SIRT2, LATS1, XPC, BIRC3, XRCC6, BAX, NGF, CETN2, PIK3CD, BRCA2, BCL2, ERCC1, OGG1, ERCC4, PIK3C2A, PMS2, TRAF2, SIRT4, MSH5, TNFRSF1A, DMC1, BID, SNRK, PRKAR1B, ATM, DFFA, CAPN3, EME1, XRCC2, DDB1, MBD4, LIG4, SIRT5, RAD51, PIK3CA, LIG1, XPA, RAD50, POLD2, CAST, BIRC2, TP53, BCL2L1, SIRT6, CENPE, CAPN5, GTF2H1, CAPN6, PIK3C2B, TNFSF10, CAMK1G, ZC4H2, TNFRSF10C, XRCC1, ERCC3, IL1RAP, RAD51C, ZWILCH, XRCC5, PIK3CB, PRKACA, ERCC5, RAD23B, NBN, IKBKG, MSH4, MUS81, CHEK2, AKT1, APEX1, MAD1L1, PPP3CB, PNKP, DAPK3, PIK3R2, MSH6, PARP1, CASP10, CAMK2B, NEIL2, CAPN7, POLD3, TNFRSF10B, PPP3CC, AIFM1, KIF20B, IKBKB, TNF, RFC3, AKT3, DFFB, CFLAR, DDB2, RAD54L, UNG, RFC4, CYCS, ERCC8, RELA, FASLG, RFC1, MRE11, DCLRE1C, GTF2H3, TNFRSF10A, ERCC2, PIK3C3, CDK7, CAPN10, CHUK, MSH3, CENPH, PRKAR2B, ANKRD26, IRAK2, NFKB2, PIK3CG, IL1B, CAPN1, ESPL1, CAPN2, LIG3, RAD52
